Paper: PMC10312940
Source: Rummagene, which extracts columns of genes from supplementary tables. Genes are given as human symbols even where the study used another organism, and not in the table's order.

Column: nihpp-rs3012879v1.pdf-2-Gene
Genes (14): TIMP3, GATA4, TWIST1, CDKN1C, SOX2, NDP, TGIF1, FOXC2, EIF5A, SH2D1A, IGF2, DCX, PLN, CEBPA

Column: nihpp-rs3012879v1.pdf-12-Gene
Genes (16): RPS24, RPS10, RPL27, RPL26, RPS15A, RPS26, RPL5, RPS7, RPS29, RPL35, RPS27, RPL11, RPL35A, RPS28, RPL18, RPL15
